Paper: PMC9709106 (part 2 of 2)
Gene lists read by software from the paper's tables and supplementary files (Rummagene). Names were converted to human gene symbols, whatever the organism studied; row order is not kept.

Column: 41525_2022_339_MOESM2_ESM.xlsx-e_DE_markers_oligodendrocyte-Unnamed_0; 41525_2022_339_MOESM2_ESM.xlsx-e_DE_markers_oligodendrocyte-gene_symbol
Caption: identified numerous differentially expressed genes across all brain cell types (Supplementary Tables 1 and **2a**)  Supplementary Table 2
Genes (1174): PRKACB GSN ZNF608 SASH1 RNF144A SCFD2 ZFAND3 GPI ROBO1 AVEN RGL1 AGPAT4 MAP4K3 SYNE1 ATP6V0A1 ZNF609 SETD2 SLC35D2 ST18 CUX1 CLDND1 ALCAM PUM1 VPS13C DDX17 INVS GATAD1 RFX7 DMD ENOX2 TRIM44 HEPN1 WDFY3 PXK ADD3 ZNF483 ANK3 RBM25 PPP1R12B SPAG9 TTC28 NEGR1 BPTF SHROOM4 DOCK3 ATXN2 ACER3 BBS9 KIF6 NIPBL NDRG1 BCAS3 KIAA1958 CTTNBP2 HOOK3 PLEKHA1 CCSER2 MBD5 PALM2AKAP2 PTN VAPA PHACTR3 GPR137C FOXN2 SNX19 APP ITGB8 SORT1 ELL2 PLLP ERC1 SNX9 EXT1 SEMA4D SLC20A2 ZDHHC20 ELF2 HTRA1 RAB1A TP53TG5 RHOBTB1 RBM39 WIPF1 FMNL2 TACC1 NCOR1 JAKMIP2 WDR70 ZNF652 OSBPL1A GNAO1 MOSPD2 AHI1 DIXDC1 SLC39A11 ZSWIM6 SHPRH MYO5A UBE2E3 TUBA1A PHLDB1 SGIP1 TTYH2 CLASP1 DDHD1 PDE1A NPAS3 RABGAP1L OTUD7B MOB3B PRDM2 PRKDC KCNAB1 FAM124A ANK2 ZNF565 CLASP2 MOG ITCH N4BP2L2 ERBB3 TRIM2 PPP6R3 ASXL1 GNAQ BCL2L1 FGFR2 RPS6KC1 EHBP1 SF1 JARID2 STAG1 C1GALT1 KLHL5 LUC7L3 ASAP1 MAPK10 PPM1H TIAM1 KIRREL3 COMMD10 TRAPPC10 SELENOP RGCC ARNT2 SYNDIG1 KANK1 CORO2B NAV2 CNTNAP2 ABHD17B FRYL PIBF1 PTPRK ZKSCAN1 ARAP2 MTUS1 ITFG1 ZBED5 REV3L WWOX ZBTB20 TFCP2 PBX1 RAP1GDS1 RHOU ZNF462 PDE7A ASH1L FRMD5 PIP4K2A GARNL3 UBE2R2 MBNL2 SH3TC2 LRRC63 APBB2 KANSL1L APLP1 CHD9 TBL1XR1 SYT9 RCBTB1 FOXJ3 C9orf85 ANKAR TBCK GLUD1 ZEB2 ZHX3 ELMO1 UBE4B QDPR CLMN STXBP6 ZNF148 XRN1 DPP6 GAS7 TBC1D12 KLHL4 MAP7 ANKRD36 DAPK2 ABCG1 RTTN MGAT5 SLC38A9 ARIH1 MED27 DPYSL5 COMMD1 CDH13 R3HDM2 NSD3 PLEKHG3 FAM171B RUFY2 NRXN3 MITF EVI5 TF FYN APPBP2 SPATS2L CAMTA1 ARB2A NPC1 MICAL3 LSAMP SLC22A15 USP31 FAM13B ARHGAP5 MOBP LTBP1 ENOX1 LIFR UBE2E2 SUN2 ACYP2 MLLT3 RNF220 TRPC4AP LPGAT1 ADIPOR2 GPR37 EMC10 CCDC91 MAP2K4 FXR1 DIP2B CMSS1 MAPT LRRC8B DPYD ARHGAP21 NUBPL SLC7A14 MED13 SPTLC2 ZNF365 AMER2 MED13L ATP10B RNPC3 IL1RAPL1 CCDC88A SH3D19 LCOR MYO6 NDFIP2 PER3 CIRBP DYNC2H1 SLC22A23 MICU3 CD22 FTO PCDH9 NRXN1 FER CPEB3 SLC1A3 SPG11 LPP CECR2 NFIB MAP4K4 ARL17B DSCAML1 ZNF721 ARID1A EFHD1 MON2 SEMA6A FTH1 AKAP9 TUT4 UGT8 ELOVL5 HNRNPDL XRCC5 KCNMB4 BABAM2 TNKS FTCDNL1 PTGDS CACNA2D1 NALCN POGZ ZFHX4 CNOT2 ZNF280D HMGB1 ZDHHC21 TMEM135 FNIP2 EIF4G3 HERC4 NAV1 RALGPS1 SLC5A11 RELCH LRP1B ANAPC5 TOGARAM1 ST3GAL5 CPQ MVB12B NASP CPEB4 NLGN1 OGA FAM171A1 PALS1 APOD RABEP1 NF1 AK5 NCOR2 TTC7B IMMP2L AFF4 TMEM235 LONP2 NFAT5 SFPQ RASA1 CCNY ARHGAP23 KAT2B RBPJ CLIP4 ANKS1B CRYAB CRYBG3 PCM1 GRAMD2B MAN2A1 SH3PXD2A NKTR PTPN11 CPOX AP3B1 KIF1B REEP3 WSB1 AMD1 CCDC82 PPP4R2 LANCL1 ZHX2 C11orf58 ADGRB3 USP34 TANC1 NCOA6 CTBP2 CCDC122 PTK2 ATP11B TMTC2 TTC7A PLXDC2 LMBRD1 PCDH17 ZDHHC14 FBXL17 GNAI1 MAL TNRC6B KPNA1 PAFAH1B1 STK39 PNISR NDE1 IGF1R SHTN1 PLEKHA5 TCF4 SGMS1 TTLL11 TRAPPC9 TCF12 STARD13 BACH2 POU2F1 FOXO1 PIAS1 USP14 HS3ST5 KIF13A MTDH SLC44A1 FNBP1 RYR2 BORCS5 TMEM64 SUMF1 BTBD3 FAM107B NDUFA10 GPM6B NUDCD3 BBX ZMYND8 POLK PHF3 SREBF2 RAPGEF5 PTPRA KANSL1 PSPC1 MLH3 ZC3H6 ADARB2 EPB41L3 SERINC5 SEPTIN7 CDK19 NAP1L4 CHD6 AOPEP PRKCA SNX30 PHYHIPL ELF1 IQCJ-SCHIP1 MARCHF6 DPF3 ZNF708 CNTN2 ATG4C ANKRD36C FAR1 PWWP2A TMCC1 C21orf91 SAMD4B CTNND2 TM2D3 SMARCA2 RPAP2 GDAP1 OSBP2 GSK3B TESK2 BCAS1 DMTF1 GPBP1 ATE1 OLA1 CDC42SE2 PRKN PLCL1 HHIP RTN4 HDAC9 HEPACAM MTMR7 SRSF10 EVA1C TFEB CDK17 SFMBT2 YAF2 TULP4 ANXA4 CNKSR3 RASSF4 TTC14 CDKAL1 QKI NAPEPLD MBP LIMCH1 FHIT MKLN1 TANC2 ACACA EPN2 UBL3 HMGN3 INPP1 CDH19 KIAA0232 JAM3 TTC3 PUM2 CSNK2A1 URI1 SLC4A8 FOXP1 HNRNPU SMURF1 WDPCP GRIA4 PPM1B NFIA C2CD5 TMEM63A USP47 PRRC2B CUEDC1 SLCO3A1 PHIP TPD52 TERF2IP NFIX TNRC6A ERBIN PPP2R3A MYO1E SUPT3H ZNF532 FBXO21 VPS35L ZNF704 ZZZ3 MTERF1 SRRM2 AAK1 CBFA2T2 ABTB2 ATL1 SGCD INSYN2B MYCBP2 SESTD1 MACROD2 SLC12A2 BLTP1 STK3 MPRIP VWA8 ZFYVE16 WASHC5 CSRP1 ENOSF1 SESN1 STXBP5 ARID2 FOLH1 ESRRG SPATA22 DNM3 FUT8 ZMYND11 PDS5B HIP1R SRGAP2 SLC9A9 NCOA2 UNC79 VPS54 HIVEP2 NDFIP1 USP54 TCF25 DPYSL2 CNP NCOA7 WDR7 PLS3 PLP1 CHD7 NKX6-2 RERE CCDC7 MTSS1 SSBP2 EXOC6B PSME4 KATNIP VTI1A RAP1A BRWD1 GLDN HDAC8 CNDP1 EPC1 OSBPL9 ATG7 CALD1 PKN2 CREB5 UBR1 KLHL24 EPB41L2 PPIG CLTA TDRD3 PSD3 AGTPBP1 DOCK4 RALGAPA1 SLC25A13 SDCCAG8 KNOP1 NCAM2 MKRN3 NME7 PPP1R12A KDM6A MARK3 ATP2C1 KLHL3 BNIP3L GREB1L MEGF10 TMEM144 KTN1 HNRNPD LIPA NCKAP5 ASCC3 TLN2 KAT6A SCD5 ANKRD18A MACF1 BOD1L1 NEK3 U2SURP DLC1 PCGF5 ATG10 ATP6V1D PIGC CPEB2 PRR5L IWS1 RPS6KA5 IQGAP1 PPP1R21 ATP9A CHKA ARID4B GPHN CRTC3 UBE2D3 PPFIA2 L3MBTL4 RICTOR CSTPP1 CARNS1 ATG13 ZRANB2 SNX29 ACSL3 ZNF638 MAPKAP1 SON RAB40B HBS1L UBXN4 MAP3K2 SSH2 KIDINS220 SVEP1 GRM3 SECISBP2L REPS2 TIAM2 RSF1 ATP9B ZNF146 ERI3 TMEM260 CADM1 FNDC3A ARFGEF3 NT5DC1 PDCD6IP SH3KBP1 KLF7 ABCA2 TRIM9 MAN1A2 CDC14B ZNF451 SPART HIVEP3 MEIS2 CDH20 TMTC4 LRRC7 HIPK2 TNRC6C HUWE1 ARHGAP22 KMT2A CNTNAP4 SETD5 SCARB2 LRRC4C UBE2B ANKRD11 KCNK10 AMBRA1 HNRNPA2B1 CAMSAP2 ITPKB PPP2R5C ARGLU1 TOP1 POLR2F DYSF FANCL SAMD12 POLA1 LDB3 MTCH1 SPECC1 PTPN13 TTC17 TAF15 COBL AUTS2 RNMT FAM120B PPP1R16B DENND1A MTMR10 ADAM10 NSD1 PIK3R1 CLDN11 ANO4 SYNJ2 PRTFDC1 BRAF UBE2H GOLGA4 FEZ1 DNAJC6 MAP4K5 SLC31A2 CRADD MXI1 CLIC4 ADAMTS18 ABCA8 TBC1D22A NECAB1 USP32 SPTBN1 GOLGB1 HERC1 ST6GALNAC3 NTM SCAF8 DHX36 SPOCK1 ADAM22 MAP4 ATXN10 PIK3C2B ACSS2 ABL1 SIPA1L1 EPS15 GPSM2 PPP1R14A FAF1 RSRP1 ANKUB1 STRN NKAIN2 RDX SLC13A3 PTEN IKZF2 ERMN TRPS1 ZC3H13 RAPGEF2 ADGRL3 C10orf90 ENPP2 SPIDR ATP11A CDKL5 MIGA1 HSPA12A TBC1D5 ZCCHC24 SLCO1A2 CTNNA1 SPOCK3 MAPRE2 GLS AEBP2 ZNF536 CHN2 SOBP UVRAG PHC3 ANKRD28 UBR3 ARID1B BDP1 SRCIN1 NCOA1 BIRC6 NEK7 PKD2 ATXN1 TRPC1 GAB1 HECW2 CORO1C AIG1 DOCK5 KLHL32 ADD1 MAP1B HSPA1A PAN3 FUS RCAN2 ANKIB1 TSGA10 FA2H CDK18 HECTD1 ADK SLF2 PI4KA PLD1 HP1BP3 ULK2 PHF21A NBAS PDZD2 GPATCH8 PREX1 ANKH HIP1 GALNT13 ANKRD12 MARCHF1 PCCA ZFR MTX2 LRP2 PRRC2C NR3C2 GOLM2 ECPAS COPA SBF2 DPH6 FNBP4 PTPRJ SMAP1 YPEL2 PARD3B CDK6 HIBCH ANKRD17 TSPAN5 RTN3 ANLN SLC24A2 TARS3 SMCHD1 PEX5L FOXO3 BAZ2B RABGEF1 COG5 LGR5 PHTF2 ERCC6L2 PSEN1 CHCHD3 PCNX1 COLGALT2 CD46 CHRM5 SPATA6 ROCK1 COP1 AGO3 SCAPER PPP3CA FDFT1 PRUNE2 CASD1 TMEM165 FAM135A WNK1 PLPPR1 SIK2 PHLPP1 NEO1 ZCCHC7 SLC6A1 SMAD2 PBRM1 ASTN2 SPIRE1 TMEM87A FARS2 CAPZB GNG7 BBS2 OPALIN SGK1 GPATCH2L DIPK1A PTPRD TBCA KDM4C DIP2C UBE3A USP33 MEIS1 KCNIP4 EXOC4 UGGT2 RFX3 MYO9A MBOAT2 SRPK2 DIS3L2 SRSF11 P2RX7 ITGA2 NSMCE2 BICD1 MAML3 TBCB KIAA1755 WDR20 PDE8A KMT2E PLAAT3 DOCK1 RBFOX2 GLG1 CYTH1 SIK3 STOX2 DST DENND5B DAAM2 SPRED1 ARID4A HECTD4 DYNC1I2 YWHAQ TNIK PON2 MAP2K5 SELENOW FAM169A SPPL3 ASPA PPP2R2A RBM26 CDK5RAP2 CDC42BPA PLEKHH1 RABGAP1 KIF2A RNF130 CYRIB TRIP12 UNC5C AUH RTN1 TJP1 ENAH TENT2 C12orf76 DUSP16 ERBB4 ZNF292 MYO1D NCAM1 AFDN GRIA2 SLAIN1 ARHGEF7 FUT9 PEAK1 OXR1 FBXO11 DLG1 ENO4 CYP7B1 CLCN3 LARGE1 RBM33 GRID1 BICRAL DMXL1 HDAC4 PICALM GNB1 CEP170 PCMTD1 CPM RASGRP3 PDE10A PTMA RASGRF2 LRCH3 TECPR2 DOCK9 SCD CCP110 UBE2K DICER1 AKAP6 TAOK3 ZNF518A PDE4B RYBP TMEM258 FRMD4B NFKB1 RECK MAGI1 LRP6 RAB30 MBNL1 SENP6 CERCAM ZBTB38 NFASC CD47 TMEFF2 DLG2 SNX1 CEP350 TAOK1 KAT6B TTLL7 DNAAF9 JAZF1 LDLRAD4 NRDC RETREG1 FCHSD2 NBEA SENP7 BIN1 RNF13 CTNNA3 NAV3 BRD10 DENND5A NLK UBR5 WDFY2 KCTD8 TRIM33 SPIN1 ELAPOR2 AGAP1 MEGF9 CBFB MPDZ ATRX STXBP3 KMT2C PPP2R2B RAD51B SEC14L5 LRBA GAB2 KLHL2 RFTN2 MAPK8 RUFY3 AKT3 KCNH8 TMEM131 ATM PCSK6 HYCC1 PLPP1 DYM PTPN4 NAALADL2 MPHOSPH8 CUL3 PDE4D LRRFIP2 MAG PSMD1 ZNF644 MSI2 ATOSA ATG14 PDE1C HERC2 LCORL RPS6KA2 VRK2 VPS13B PHF14 DOCK10 TMCC3 LRRTM3 ATP8A1 SERPINI1 GAREM1 EVL ITSN2 PIEZO2 IGSF11 COL4A5 MEF2A BMERB1 ZMYM2 QTMAN EDIL3 MICU1 KIF13B SH3GL3 BTBD9 MAGI2 LAMP2 PPP1R9A DDX6 JMJD1C DEPTOR LPAR1 DTNB SECISBP2 TLE4 KIAA1328 TBL1X LMTK1 DENND4A SORCS2 CAMK2D NOVA1 HNRNPC FBXL7 SYT11 CAMKMT GIGYF2 FAM13C PKP4 CDH8 RAB6A PTBP2 OTUD7A

Column: 41525_2022_339_MOESM2_ESM.xlsx-f_DE_markers_polydendrocyte-Unnamed_0; 41525_2022_339_MOESM2_ESM.xlsx-f_DE_markers_polydendrocyte-gene_symbol
Caption: identified numerous differentially expressed genes across all brain cell types (Supplementary Tables 1 and **2a**)  Supplementary Table 2
Genes (1762): MYT1L ARHGEF9 ZDHHC14 DPYSL3 FUS BOD1L1 ZKSCAN1 MITF APOD ZNF207 KLHL5 CLSTN2 POU6F2 UNC5D TIAM1 SMAD3 NCKAP5 CHD9 TBL1XR1 MAGI1 ATP2C1 DENND1B SOX6 CHKA CDH4 RALGAPA2 PPP1CB KAT6B TULP4 DSE CDC42BPA NRDC FRMD4A INPP4B TTC28 APBA2 ATP9B PLCL2 GOLGA8B PDGFRA TRIP12 CNTN5 PKIA NIPBL FAM120A ARHGEF10 SH3GL3 PPP2R2B MGLL PTPRG FAR1 C3orf70 CPEB2 COMMD1 CTNNA3 PTPRT AFG3L2 BMERB1 ATP13A4 ITGB8 SLIRP CA10 MAPK8 KCNMA1 CHD7 KCNQ3 MYO16 TBCK NDFIP1 MLLT10 STK33 SBF2 SMAP2 ERBIN DSEL GPHN ATXN1 PTCH1 GPR137C ZNF708 SCN8A SNX29 KANK1 GARNL3 NKAIN2 GPSM2 N4BP2L2 RTN4 CRMP1 MRTFB PLXDC2 DICER1 ATRNL1 ETNK1 MAP2K4 OPHN1 ABLIM3 CNNM2 SHISA6 ZNF518A YAF2 MPPED2 CCDC88A SLC10A7 STARD13 SCG3 ELL2 RAPGEF5 ABCG1 UVRAG AKAP12 PHTF2 KDM4C RBFOX2 GATAD2B SNX30 BACH1 SPOCK3 GALNT2 SOS1 SOX5 RABGAP1 BMPER DPF3 SLC8A1 SEMA6A CSMD1 ZNF148 REPS1 ERC1 IGSF21 PDGFC TMEM144 RAD51B ZC4H2 USP22 XKR6 RCN2 ZFHX4 ANKIB1 MEF2A RSRP1 DLC1 PICALM GPD2 NIN NCKAP1 WDR17 ENSA CDH2 FAM13C CPE GOLM1 WDFY2 SLC38A1 PLEKHH2 STK32A CMIP COP1 STK3 SLCO3A1 ENAH APCDD1 CNTNAP5 DLG1 MARK3 TANC2 SORBS1 AKAP6 CALCRL PCMTD1 AFAP1 RHBDL3 FUT9 KCNH5 CHST11 CSNK1A1 RUFY3 LAMA4 ZNF91 UBE4B PPP2CB FNIP2 DPY19L3 MYO10 SPATA6 ARHGAP26 FARP1 NOVA1 ADCY1 MARK1 SAMD4A MEGF11 CLIP4 GSK3B SLC44A1 DOCK4 ATP11A NAV3 TAOK3 FA2H LRCH1 MAN1A2 MBNL2 CD63 MOB3B RBPJ ATOSA OSBP2 SMARCC1 TNR PLCL1 RLF PHLPP1 SKIC3 SEMA3E SDCCAG8 MBTD1 TTC17 ARID2 ELAVL4 DIP2C CUL5 FGF14 LMO3 ZBTB35 SEM1 PLPP1 SYT17 EXOC6B KHDRBS3 PRTFDC1 ITFG1 AP2B1 HLCS ZFYVE16 GTF2I RBAK-RBAKDN CABLES1 ZBTB38 CNTN4 NEO1 LYRM4 ADCY8 TMEM131 ATCAY USP47 UQCRC2 MTHFD1L DGKI ROCK1 TRERF1 SFMBT2 LINGO1 RALGPS2 CHRM3 CPEB4 SH3RF1 SRGAP2 TNS3 TUT4 NAPEPLD PHF21B NELL2 RBMS3 CYRIA HNRNPD ATG10 EPS8 TNRC6B FAM171B SRRM2 FUT8 PAN3 RGCC SYN2 UST FAT3 DENND1A CTBP2 LPP APBB2 KLF12 SH3D19 FGF12 LRRFIP1 STXBP5 GPR158 TTC7B NTNG1 APPL2 CHD6 DUSP16 IQCJ-SCHIP1 CACNA2D1 MICU1 SNTG1 PKD2 PCSK5 TMEM163 BASP1 DYNC2I1 HERC4 SLC35F1 NELL1 DYNC1I1 FAM107B ARHGAP24 DPH6 ANKAR COA1 DNAJC6 GNB5 ZMYM2 TNK2 SGCD ZNF385B SLC16A10 FMNL3 PDE7B EXOC4 CACNB4 DOCK10 USP46 COG5 MAML2 ZNF516 PRRC2C AGTPBP1 SON JAKMIP2 DNAAF9 SLC2A13 GSG1L FOXO1 MRPL33 TENM1 ABHD2 APP RAPGEF2 EML4 TBC1D32 ZNF280D TNRC6A PPP1R16B MID1 PPA2 KIAA0825 ARPP21 GRIA2 SMAD2 RFX3 VGLL4 TOX LRRK2 VCAN ATP10B CTNNA2 MBP PTPRE MEGF10 CDK6 GRID2 HS6ST2 FOXO3 UPP2 AFF3 C10orf90 PRPF40B AGO3 RANBP17 ADAMTS17 ENTREP2 FMNL2 CLIC4 TPCN2 SFPQ ZFPM2 PRKDC PTPRK PPP1R12A SPRED2 LANCL1 ETV5 ATP2A2 KIZ AFAP1L2 AFDN STAT5B FBXL17 FMN2 AKAP9 NR6A1 ATP8A1 HMGN3 NCAM2 FHOD3 ARHGAP10 NSD1 DPP6 DENND5B CTDSPL RELCH TRIM9 PLEKHH1 TMOD2 KCND2 GRIK2 SLC24A2 ANKRD36C ETV6 BCKDHB PCDH7 ADRA1A RIC3 PER3 GFOD1 SIK3 CDH13 CAPN7 AUTS2 CDK8 ESRRG EPB41L4A LRP1B CAMK2D VWC2 MED13L PHACTR3 DNM3 ZZZ3 SLC25A12 GIGYF2 DAB1 SYNDIG1 FOXN2 TAFA1 CLTA DPYD ZNF407 MCTP1 ARB2A KIAA1328 CRADD NTM NECTIN3 C1orf21 RICTOR MTA3 VPS13B SLC1A3 HIVEP2 OSBPL1A LYST MXI1 COMMD10 PPP1R13B USP34 JAK1 RPS6KA2 LRFN5 KCNK1 RABGEF1 COL19A1 FRYL SCMH1 ITSN2 OPCML PRKAG2 ZNF608 MAPT USP15 TRIM2 LRRN1 R3HDM1 ARMCX4 CRTC3 HIP1R PTPRD NCAM1 AKAP13 ROBO2 SCLT1 PLEKHA2 ATP1A1 KANTR JMJD1C GALNT10 PLPP4 S100B ANK3 CTTNBP2 ASCC3 HSD17B4 BRD10 BRINP3 CCSER1 VPS35L NTRK2 CBX5 DMD AGPAT4 ARAP2 LRCH3 ARIH1 ZNF248 LONP2 SYT16 SASH1 EPB41L3 ATG7 RIT2 ADCY2 MVB12B PKN2 ZNF827 PTBP2 RPS6KC1 GRID1 GRIK1 AVL9 HDAC8 FBXW11 MIPOL1 RAB3C MMD2 SHPRH OLIG1 ZNF365 SSBP2 ACSL3 ADD1 CHIC2 DTNB NSG2 MYRFL ZNF638 ARMH4 AUH ARHGAP21 NOS1 EML5 EPN2 UBXN4 MLLT3 FGFR1 PDSS2 RAP2A ZSWIM5 PARP8 CORO1C PAPSS2 CDC14A NAP1L1 COL8A1 LRRTM4 MAMLD1 TTLL11 GNAQ ANKRD12 FRS2 RNF180 MBTPS1 GABRB1 GNB1 SULF2 SYT14 UBR5 SENP7 PRKCA KCNAB1 NME9 SUSD1 BBX PSMD1 ENOX1 EPC1 PACRG NF1 ATL1 GPC6 CWC27 OSBPL9 PDLIM5 MEF2C FAF1 ACYP2 DISC1 PURA ERCC6L2 ABTB2 SIPA1L1 CD47 UBR3 RPAP2 TCF25 GOLGA4 ATE1 SUCLG2 GRIK3 ST3GAL6 JARID2 SESTD1 PCDH11Y TANC1 WDR27 PDZRN4 SLC30A9 RAB8B CASK CDK13 CACNA1E PRICKLE1 DAAM1 CCNT2 CCSER2 RIMS1 EPB41L2 ZHX2 PRKCE GNPTAB KTN1 PPFIBP2 CTNNB1 SPTBN1 FRMD4B BMPR2 YWHAQ GPC5 NAV2 ZMIZ1 CNTN1 CYP7B1 DYM TLL1 SNX13 TMEM165 FAM168A MAP4K3 GSAP ACACA IMMP2L CALD1 RB1CC1 GRM7 RFTN2 AGAP1 HECW1 PCNX1 ZMYND8 WDR7 CYFIP2 WAC C2CD5 STXBP5L MDGA2 SNAP91 FAM13A IKZF2 ZEB2 FOCAD IGF2BP2 STAU2 CDH18 RFX7 PDE7A FBXL7 RBM33 MYO6 LMBRD1 ZNF644 SEMA5A EEF2K STXBP6 SLC44A5 RTN3 TRAK1 ANKRD30BL RGS7 MICU3 ARHGEF12 VAPA SNCA COL11A1 PDXDC1 PAK1 UPF3A CCNY SPG7 RNF13 ZBTB16 AOPEP ARHGAP42 TBC1D22A YWHAE NUP42 ITPR2 GNAO1 ASTN2 ASH1L SETD2 GLS PTEN ERI3 SIPA1L2 HECTD1 SGCE ADD3 DCLK2 PUM1 NEDD4 FARS2 PRKAR2B IGSF11 ARHGAP6 NRXN3 USP3 ME3 UBR2 ATRN MIGA1 MAPKAP1 NBEA PDE3B MCF2L2 ADARB2 WDFY3 UNC80 TPK1 ARHGAP22 MARCHF1 NBAS WWOX ANTXR1 SORBS2 CTIF ALMS1 PRKCB PDE1C TRPC1 RGS17 SMYD3 NLGN4Y SLC4A4 PHLDB1 CYRIB ARL15 USP24 ARHGAP20 MTERF1 ZMYM4 CAMSAP2 PKP4 DDX17 HTT ZNF714 TRPS1 YLPM1 PIK3R1 PALLD RTF1 MBOAT2 SORCS3 RASA1 DCAF6 BICRAL SORT1 GRIN2B SUSD5 MAN2A1 DCC SH3BGRL MAP2K5 TMEM132C ASPH TERF2IP KIF26B TACC1 KMT2A KLF7 SLF2 TENT2 MAP4K4 PPM1K DZIP1 KIF3A MYO5A TMCC1 KLHL4 PPFIA1 TAFA5 FOXP1 MACF1 BCR CNTN3 PIAS1 ARL17B ARSB CACNA1A SCD5 RIC1 ARFGEF3 CDK14 FLRT2 RYBP HNRNPDL CBR4 C11orf58 ABL1 WDR70 COL9A1 PHKB NCOA7 MTMR1 KIF13A RUNX1T1 PSD3 FYN HNRNPA2B1 PPP2R2A RBM6 CIRBP SESN3 KCTD16 PTPRO LRRFIP2 ATAD2B PGBD5 NAP1L4 LRP6 BRINP1 MYT1 CREM PRDM2 STOX2 VPS13D CTNNA1 XRCC5 NME7 TCF7L2 TDRD3 HIVEP3 BBS2 CEP350 PLAAT1 THSD7A CERS6 HERC1 ZNF521 NFIX PCNX4 SECISBP2 LRRC7 RTKN ARHGAP31 MGAT5 PPIP5K2 CIT DGKG CTNND2 PRKACB CNTNAP2 TCF12 SSH2 SPIDR SPECC1 FNBP4 MSRA CRYL1 TFDP2 WDPCP ADIPOR2 DMTF1 PPP6R3 SMCHD1 AP3B1 UBE2E1 KIF13B UBE2H NCOA2 PDE10A BTRC SPRED1 SEZ6L RAB27B CRPPA UTY NFASC ST8SIA1 ZFAND6 REV3L IGSF9B SHTN1 DOCK1 AK5 LSAMP SH3GL2 SLAIN1 KIF21A MYH10 TNIK HTRA1 ME2 SYT9 TAX1BP1 AGBL4 RASSF4 MEGF9 AAK1 ZNF438 SYN3 BRWD1 ZNF462 PID1 PCDH15 ICA1 PCDH17 OLA1 SPOCK1 PUM3 TSC22D1 ZFAND3 TMEM108 BRAF TTC8 HIBCH GUCY1A2 SGIP1 NDUFA10 KIAA0232 NRCAM UBE3A ZNF536 TRIM44 ARHGAP5 NAV1 PCSK2 ERBB4 PLPPR4 SERINC5 CACNG2 CAMKMT DDAH1 KIAA1958 SLC22A15 UBE2E2 SLC8A3 ADAMTS6 WDR20 LRRC4C LRRTM3 HNRNPC PAK3 CNKSR2 NHSL1 TNKS DTNA SPARCL1 ATF6 MTUS1 PCCA PIP4K2A VRK2 CRISPLD2 PARD3 PCNX2 DOK6 FIGN RCAN2 PIP5K1B CADPS2 HIBADH G3BP2 VTI1A SNAP25 VPS53 TOX3 KIAA1217 RNMT CPEB3 LDLRAD3 ATP6V1A CHST9 NSMCE2 MICAL3 SHISA9 PDE4D IL1RAPL1 TBC1D1 MBD5 FAM135A FERMT1 FRY SIRT2 ERC2 CLASP1 TMEM135 LDLRAD4 NR3C2 LYPLAL1 TRPM3 SPPL3 KIFAP3 KDM6A HFM1 ACBD6 BLTP1 KDM3B LRP4 GOLGB1 SNX9 DZIP3 RAB10 N4BP2L1 ZFR CLDN11 SSBP3 LRRC28 AEBP2 DGKB NLK LIFR APBA1 GHR ALCAM MATR3 NKD1 BAZ2B KCNIP1 P2RX7 EHBP1 EVA1C STAG1 OCIAD1 SPART SESN1 DBI SCN3A CDC14B TAOK1 RIMS2 PTPRJ PHF20L1 SCN1A ARID1B CACNA2D3 GAB2 UNC5C TFCP2 DENND4C ITPK1 PHIP CACNA1D CCDC92 ARHGEF4 RALGPS1 RABGAP1L KIAA0319L ATP8A2 DCAF5 HSPA1A XRN1 PCLO PPP1R12B LDB2 DSCAM NMT1 ARHGEF7 GFRA1 AMPH FRMD5 NFAT5 CCDC171 ACER3 SCFD1 NXPH1 GOLGA8A BCHE SEMA5B PHYHIPL KLHL13 TMTC2 NFIA LARGE1 PIAS2 ZNF385D NTN1 EDIL3 DOCK5 KANSL1 CDKL5 KSR2 MARCKS KCNB1 EFR3A HDAC4 MNAT1 L3MBTL4 PLCB4 ATP2B1 KIDINS220 NALF1 LNX1 POU2F1 GNG7 MIB1 RAB28 UBE2N MSI2 RORA TTC6 NEGR1 GRIA4 DENND2B TJP1 TPD52 TMOD1 TRAPPC9 ZSWIM6 PLPP3 MTMR3 ANO10 KIF1B TBL1X CECR2 NEBL PCDH9 EXT1 CDK5RAP2 UBE2B ADAM22 TBCA GCFC2 UBAC2 KIRREL3 NUCKS1 TARBP1 PDE8A KLHL7 SPIRE1 PRKD1 FAM13B PPFIBP1 RNF144A RCBTB1 OXCT1 YTHDC2 ASXL2 ANKRD36 SLC24A3 LHFPL3 MAP4K5 CCDC93 FER GALNTL6 TRPC4AP KCTD8 ZFHX3 HDAC9 CELF1 MYO9A SAMHD1 AFG2A PITPNC1 VPS54 CDYL LPGAT1 GALNT13 MCPH1 MEIS2 PIK3CA KAT2B CLEC16A SGK1 TIAM2 JAZF1 GLG1 NDUFV1 TRIM33 DYNC2H1 CREB5 DOCK3 KDM2A MON2 SMC5 SMARCA2 AKAP7 EPC2 HERC2 NEK1 NRF1 MPZL1 SUMF1 FRRS1L LCORL TRIO INPP4A KCND3 PTPRZ1 LRRC8B ANKH RALGAPA1 GLCCI1 PACS1 SLC4A10 FKBP5 CADM2 MARCHF6 PPP1R21 ATF7IP TRA2A GPI GPM6B WIPF1 CCDC7 ATP2C2 ATP2B4 INTS10 EIF4G3 MKRN3 PTPRN2 CREBBP MYCBP2 PPFIA2 TLN2 TMEM178B SRGAP3 ATRX NCOA1 CBLB PRKN KLHL23 FBXL5 PNISR IGF1R DPYSL2 UNC79 ASIC2 OTUD7B DDX24 STXBP1 SPTAN1 MACROD2 EPM2A SCRN1 APPBP2 SCFD2 CCDC14 PLCB1 ORMDL1 TLE4 NPAS3 MAPRE2 RBM25 TSPAN5 SGMS1 LCOR SETBP1 ATP6V1H ARFGEF1 HELZ DNM1 STRN3 CMYA5 MEIS1 UBE3C BICD1 CSTPP1 TRIM13 SHC3 PHF3 CUX1 MICU2 ELF2 GRB10 THRB MAP2 ZNF804A RAB2A MBNL1 SCAPER ANKRD44 FHIT DLGAP1 RAF1 ASXL1 ACAP2 RPTOR CLTC PIBF1 AGO4 MARCHF7 GRM5 FBXO21 MAGI2 PPM1B ADGRB3 JAM3 DLGAP4 PCGF5 USP11 ST6GAL2 CCNI ASTN1 WASF1 CLVS1 ELMOD1 PELI2 PDE1A NLGN4X NDUFB9 SMOC1 CRACD TTLL7 KMT5B GOLM2 SH3KBP1 SAMD12 LIMCH1 MROH9 ETV1 PHACTR1 KCNH8 DLGAP2 MAP7 TCF4 RNF220 DOP1A NPTN ANO4 RAPGEF4 KAT6A OTUD7A PAG1 PLXNA4 CSGALNACT1 FBN1 TENM4 RAB31 ELMO1 NKAIN3 METTL25 CAMTA1 BRINP2 NLGN1 ADK PJA2 ASAP1 STIM2 SEL1L3 RUNDC3B IQSEC1 SYNE1 PRKG2 MORF4L1 GRAMD2B SLC25A27 KCNT2 FOXN3 ADGRL3 PPP3CA PTGR1 ATP9A HIPK2 PDE4B ATXN2 NOS1AP GAB1 PREX2 HMGB1 TAF15 ARNT2 PAM CACNG4 RPS6KA3 LUC7L3 HS3ST4 BBS9 CADPS LUZP2 RTN1 ZNF532 ZMYND11 ATP5F1C ANKRD11 ZCCHC7 PCDH11X CMSS1 METTL15 TPD52L1 EPHA6 BACH2 DIP2B UBE2E3 CHCHD3 TBC1D5 NRG2 NCOA6 ANK2 MAP3K5 CUL3 GDAP1 PLCE1 SRSF11 MKLN1 TEK ZCCHC24 EVI5 KMT2E LHFPL6 GCC2 PDE8B XYLT1 BTBD9 HECTD4 BCAS3 CDK19 NRXN1 CEP85L MAST4 EML6 CDH11 ANO6 HS6ST3 COBL ENOX2 BABAM2 EPHB1 SLC6A1 FBXW7 PPM1L MPDZ RBFOX1 GABRB3 DMXL1 MAPK10 PLPPR5 TMEM260 NR3C1 VWA8 PAFAH1B1 AKAP11 LIMD1 MED12L AHI1 MFF DNER PRUNE2 RSF1 PXK RGS12 TTC3 APC GRIK4 NEK7 WNK1 GMDS ATXN10 GPR155 CERT1 LMBR1 SPIN1 VPS13C UGT8 QKI KMT2C ZRANB2 SLC25A36 PPP1R9A PIGC OXR1 TGFA MAP1B TAFA2 ALK KALRN REPS2 HS3ST5 PBRM1 NTRK3 PTK2 CHD2 MAPK1 SERGEF ANKRD17 PSIP1 BCL6 ADAM23 MORF4L2 AIG1 CA8 RAB3IP RAP1A BIRC6 KLHL1 CRIM1 CDH10 CHN1 DIPK1A PUM2 SOBP OSBPL6 SIK2 H3-3B ACTR2 GAREM1 CSDE1 KATNBL1 DENND4A PRRX1 SCAF8 ABI2 KCTD3 TMEFF2 SPATS2L ZNF483 SUPT3H SUB1 SLC9A9 RNF130 SEPTIN7 ZNF721 LRBA ELP4 MALRD1 ZNF292 SEMA6D GNA12 CALM2 ITSN1 KHDRBS2 NOL4 GBF1 LMO4 DOCK9 COLGALT2 ENOSF1 KANSL1L CSMD3 PRRC2B ATXN7L1 SDK1 HECW2 ARHGAP32 MTMR7 INVS CAMK1D ST6GALNAC3 TNRC6C TEAD1 HMBOX1 CCDC146 THADA KCNQ1 DPP10 TMEM132B PHF14 UBR1 CDKAL1 SORL1 PTPRM PHF21A SHROOM4 KCNIP4 ME1 GPATCH2L HHIP CCDC50 SIPA1L3 FAR2 GRAMD1B DST URI1 CNTLN CADM1 PLEKHA5 USP25 SYNJ1 ABI1 SGCZ FAM184A ZNF652 DIAPH2 MTX2 BPTF NETO1 STK32B PEAK1 ZMAT1 DDHD1 TACC2 USP33 CELF2 SENP6 STK39 FAM120B MTSS1 RPRD2 ZEB1 HOOK3 PLD5 KIF2A FCHSD2 PIGN FAM110B PHC3 ZNF704 CPSF6 SRGAP1 CSRNP3 CLSTN1 ABAT CACNA1C DSCAML1 KIF5C SRPK2 CTXND1 ZBTB20 HIP1 FNDC3A HSP90AA1 SNX1 EGFR DYRK1A ANKRD28 PBX1 GRIA1 RNF150 PTPRA TET2 BAALC PSPC1 ZDHHC21 CPLANE1 RERE MAGI3 PSEN1 MED27 CEP192 CDIN1 RBL2 USP54 IRAK1BP1 ZFYVE9 ABLIM1 RNGTT TMEM132D NAALAD2 CNOT4 PTN MB21D2 PMS1 POGZ MMP16 GRIA3 DECR1 GPM6A GPATCH8 DLG2 HLTF BMP7 AMZ1 TIMP1 CLU AKT3 SORCS1 PBX3 KAZN COL4A3 JAK2 LRFN2 EXOC2 WDR33 PCM1 NMD3 PTPN4 KLHDC10 MYRIP ATP6V0A1 OSBPL8 ARID4B SETD5 NMNAT2 ZHX3 CSMD2 FBXO11 CALN1 LRMDA RASAL2 SPAG9 SLC1A2 NKTR KLHL32 PRICKLE2 DYNC1I2 WDR11 TOGARAM1 NCALD XKR4 RBM39 SLC35F3 UBE3D TBC1D14 NSD3 FOXJ3 PAK5 UNC13C WWP2 GRAMD1C UGGT2 TTC19 RGS7BP NCOR1 SUSD4 HIF3A PI4KA CLASP2 BCAS1 NALCN SMAP1 DNM1L CHL1 PARD3B ADAM12 DIS3L2 BDP1 ARMC8 FTO WSCD1 RBM26 NRG3 PEX5L KDM5A PDZD2 ANKS1B SCN2A MED13 FNDC3B RIN2 CCDC91 ANO5 PREPL ROBO1 NDUFS1 UTRN TMEM117 NAALADL2 NFIB TMEM196 ZNF883 ATP2B2 CDH20 PLPPR1 CRB1 SLC1A1 DNAJB14 CUX2 QTMAN ZNF609 EPB41L5 MAP3K13 DYNC1H1

Column: 41525_2022_339_MOESM2_ESM.xlsx-g_DE_markers_endothelia-Unnamed_0; 41525_2022_339_MOESM2_ESM.xlsx-g_DE_markers_endothelia-gene_symbol
Caption: identified numerous differentially expressed genes across all brain cell types (Supplementary Tables 1 and **2a**)  Supplementary Table 2
Genes (1088): UBE2H ST6GALNAC3 MIPOL1 APP TNS1 REPS2 CTBP2 NCAM1 ANKS1A MAPK4 SLPI SUSD6 PJA2 BABAM2 LDLRAD3 RABGAP1 AEBP2 LAMA2 PRKX BMPR2 NIPBL APOLD1 LAMA3 BICD1 CADPS2 LUC7L3 EXOC2 KAT2B GLS KHDRBS3 UBR3 PKP2 ZNF366 GPHN SNX29 CALD1 MYCBP2 IGFBP5 SPATS2L SVIL ITSN2 SPRED2 NXPH1 PID1 IL1RAPL1 ARHGAP31 PTPRM MAP4K5 LHFPL6 OGN LRRFIP2 EDIL3 PTPRK RNF144B ZKSCAN1 ZBTB20 PPP6R3 APOD HNRNPH1 USP34 IFI44L BACH2 FHIT PGAP1 MGP AP3B1 COL4A1 LMNA PPP1CB SUMF1 KCNIP1 PRICKLE2 GRM3 NFATC2 DOCK5 ELF2 ABCA9 CST3 INSR PDE1C CDKAL1 TCF12 FLRT2 ELF1 CLU COL11A1 PECAM1 COG5 PAPSS2 CCDC92 ZMYND11 PDE10A ARID1B MRTFB ADGRG7 STXBP5 PKP4 SBF2 TTLL7 TACC1 SP100 MEF2A BIRC6 SYNE1 EML1 UTRN DNAJC6 PAN3 DAB1 RBMS2 DNAAF9 GALNT15 LIMCH1 NRP2 MSRA TTC28 GOLGB1 SCD5 FRYL PRKN ARB2A LRRTM3 LYST RANBP17 ENOSF1 HECW2 TMCC1 TGFBR3 VPS13D UNC5C DIP2C RPL10 ABI3BP HECW1 VTI1A ATP1B3 AGTPBP1 PODXL KLF6 KANSL1L SLC38A2 SRGAP2 EYA2 ZNF407 FGD4 ARID5B PNISR SLC8A1 ATAD2B PTPN13 USP53 SHTN1 NLK CLASP1 SEPTIN7 ZCCHC7 ATP2A2 SSBP3 OSBPL8 SLC44A1 MBP ZBTB16 PDE7A SLIT2 NCOR1 TIAM2 RNF213 ATG7 PDE4D XAF1 ABLIM1 KLHL2 PLCL1 COLEC12 RETREG1 TTC3 PLXDC2 PEX5L RND3 RGCC DPP6 FNDC3A MAPK10 COMMD10 GPBP1 KCNH8 PPM1H PSD3 ABCA6 N4BP2L2 DLG1 ERC1 MAP4 AVL9 FSTL4 SLC7A5 LHFPL2 SLC39A11 ACKR3 SYT1 PAK3 CEMIP2 JAK1 NID1 IQCJ-SCHIP1 FRMD4B USP47 OSMR PHACTR1 HOMER1 CRADD PDE1A NRG1 UBE2B TBC1D1 RUNX1T1 ADARB2 TGFBR2 ATP1A2 NFIA CHN1 RHEB ARHGAP26 EDN1 SLCO1A2 PBX1 SMG6 PPP1R12B SLC7A1 PPARD KDM4C SPATA6 CNKSR3 SYNE2 NAALADL2 KIAA1217 DAAM2 SPSB1 FAM120B ADCY2 ABCB1 TMTC2 TAB2 CEP112 SLAIN1 SND1 STAG1 ANO4 ZEB2 MAGI1 EPHA3 ADCY5 CHRM3 SLCO3A1 VWF TANK NCOA2 RASAL2 MEF2C SESTD1 ST6GAL1 SRPK2 DDX24 CDK19 EXOC4 TIPARP CDK13 ACADL SEPTIN11 SOBP NET1 PCM1 OSBPL1A FAF1 TRPC1 PLEKHA5 ARHGEF12 TMEM132C ITGA5 FKBP5 CDH11 OPCML PTGDS SERPINE1 NR3C1 YWHAZ RALGAPA1 ACYP2 IL6ST ZHX2 RBM26 AKAP12 HS6ST3 TNKS TPM1 SEMA5A LRRC4C WDFY3 BAZ2B ZEB1 HSPH1 HERC4 ATP10A JAZF1 EPB41L3 ABCG2 PRKCH MTDH SUPT3H GLUL CMTM8 RBMS1 CRTC3 KALRN HIBCH PTPRG FRY ASTN2 SLC1A1 TBC1D22A TENM4 LRRTM4 ADAM22 MARCHF1 SLC26A2 ITFG1 USP54 MTUS1 RUNDC3B PPM1B SLC39A10 PTK2 KLF7 ZBTB38 MAP4K4 NBAS INVS RBFOX1 ARFGEF2 IMMP2L PDXK MXI1 UACA STARD13 TMEM165 BTBD9 SLC24A2 GSK3B ABCA10 TBC1D5 SH3RF1 TOX ARHGAP10 CHKA ARIH1 SLC13A3 HECTD4 MICAL2 PDZRN3 CNTNAP2 ERG ANXA3 ABCD3 ASAP1 KIRREL3 TANC2 CAMK2D ETV6 AFF4 UBE3A CTDSPL CSMD1 EIF4G3 LMBR1 DYM DLGAP2 DNM1L GAB1 PPFIA2 RALGAPA2 KCTD3 CDYL2 DDX17 WDR20 RBFOX2 LUZP2 GPM6A MAPRE2 FARP1 SPIN1 AFDN METTL15 SLC6A20 MTMR2 HLF ARFGEF1 MACF1 EEPD1 RALGPS2 BMP6 SCAPER FRMD4A EXOC6 ZHX3 LIFR AKT3 CRIM1 UVRAG MYO6 VAPA AHI1 THADA HSPA1A MYO9A C11orf58 YES1 WWOX MAP4K3 KCND2 SENP6 AAK1 PTEN TMTC1 SFRP2 ZNF385D FLVCR2 ATP9B PLEKHG1 COL4A2 STK24 FOXO1 ZFAND3 ADAMTS12 RBPMS CAVIN2 RBM39 ST3GAL6 MYOF NCKAP5 SCFD1 KIFAP3 ANKIB1 THRB EYS WASF3 TBC1D4 KIF1B NCAM2 FNIP2 MED13L NBEAL1 NEGR1 SLC16A12 TLN2 ENOX1 ATXN10 AGAP1 MAPK1 NRDC ZSWIM6 SLC7A11 SH3RF3 INPP4A GALNT18 L3MBTL4 SETD5 ADK BTNL9 ARID4B DCLK1 LAMA4 FBXL7 SIK3 AKAP13 POGZ UBR1 ERRFI1 SCMH1 GRB10 CEMIP TIMP3 NFAT5 TERF2IP HOMER2 SEMA6A PHLPP1 ZNF280D RBMS3 ELOVL5 CRISPLD2 STOX2 PIP4K2A TRAPPC9 DENND2B HEG1 PREPL ARHGEF7 CTNND2 NR4A2 SCARB1 ANXA1 ZFR DKK2 ADAMTS9 R3HDM1 SH3GL3 ENTPD1 ATP8A1 QKI PPP3CB ARID4A DENND1A SLC4A4 NAV2 SSH2 SYNJ2 JMJD1C PARD3 NKTR ZC3HAV1 DNAJB6 SPTBN1 PRUNE2 ATRNL1 LRFN5 SOS1 RIMS2 RIN2 KANSL1 SYN3 APPL2 PDZD2 DOCK10 SORBS1 MICU1 RYR2 ST18 DOCK1 CBLB KHDRBS2 LRMDA ADGRL3 YAF2 COL4A5 FARS2 HIF3A COMMD1 MARCHF3 SAMD4A MOB3B UNC13B DGKH RB1CC1 SIK2 EPSTI1 ANXA2 TRIM44 STK39 UBE2D3 MCTP1 WWC2 PIAS1 NT5DC3 C10orf90 MICAL3 ZNF536 ROR1 QTMAN NT5C2 CCNL1 CHD9 ATRX TAFA2 IER2 PLP1 MKLN1 RPS6KA2 MRTFA GPC6 AOPEP VIT CHIC2 LPP RAB2A DNAJA1 SNTG2 SRSF11 CAMSAP2 EXOC6B DISC1 FGF13 NFIB ANKRD17 SMARCA2 KDM6A SGCZ PPP2R2B ZNF644 PLCB4 CACNA2D3 DDX5 NAMPT IL4R DLG2 DYNC2I1 ZNF385B SLCO2B1 SAMD12 CYTH1 LONRF1 AP2B1 MAML2 ANK3 ADIPOR2 MGMT OXR1 DPP10 CEP350 BRAF FMNL2 CGNL1 AP3S1 MECOM OTUD7A NRXN1 FBXW7 RABGAP1L COL6A3 ROCK2 CAMK1D NBEA EPS8 WDPCP TBL1X MCC NEBL GRAMD2B CADM2 PCCA NECAB1 NTRK3 BPTF PRKCA HES1 PTBP2 GMDS SMYD3 C8orf34 COL18A1 EPHA4 MID1 NAP1L1 CDH13 FYN SETBP1 MACROD2 SOS2 UGGT2 DNM3 MBNL1 CAMTA1 RNF130 SNED1 CACNA2D1 ABLIM3 FBXW11 ACSL3 LRRC7 HPCAL1 EBF1 PARD3B PPP3CA NR2F1 NPAS3 JAK2 MON2 FCHSD2 KLF9 TRPM6 TBCK CNTN4 CDK14 RPS6KC1 ERBB4 RAP1B PPP3CC DST NOVA1 PKNOX2 DOCK9 CCSER2 LARGE1 AUTS2 ADD1 ARAP2 PALD1 KCNIP4 ATP10D ARL17B FTO LAMB1 MICU3 GALNT17 KLHL5 CACNA1C PCDH9 NXN TAOK1 NAP1L4 SHROOM4 DENND4C ESYT2 NAV3 PLXNA4 CLMN ANO2 HCN1 NEK1 FBN1 ANKRD12 CCNI NOSTRIN TMEFF2 POU2F1 BCL2 TUT7 BBX PHKB RFX3 ADGRB3 GNB1 TCF7L1 DICER1 EPAS1 ASH1L SH3D19 HIPK2 SNX9 CCDC171 MARK3 CCND3 RNF220 GRID1 SORT1 CYP7B1 CLIC4 CPNE8 CHN2 A2M RAD51B FANCC PHACTR2 TSHZ2 KIF16B MSI2 DPYD ERBIN CACNA1A FNDC3B IL1R1 ZFPM2 HDAC9 SOX5 NEDD9 OSBPL9 CFH APOE ROBO2 NF1 ARRDC3 SMAD9 PDZRN4 APC RORA GPATCH8 APPBP2 RAPGEF4 PTPRA MAN2A1 PAFAH1B1 PLXNA2 LAMC3 HIVEP3 AGBL1 CAMKMT AMOTL1 FLI1 ROBO1 ELOVL7 FOXO3 SHPRH GBE1 CTNNA1 ZRANB2 PITPNC1 SORBS2 CHD2 SSBP2 CSNK1A1 MYRIP ZNF609 CENPP GOLGA4 SIPA1L1 PSMD1 VPS13B KIAA0232 ACACB HES4 TJP1 PCGF5 ACSS3 HSPD1 GABRB2 ARNT2 NSMCE2 MDGA2 TRIP12 FOXN3 CDC14A MCU TCF4 ADGRL2 TNRC6B SLC20A2 CHSY1 TRIO TMEM144 PPFIBP1 MGAT5 PATJ ADGRF5 RGS6 KAT6A PACSIN2 DSCAM DACH1 LEF1 COP1 MAST4 KLF12 AFF1 PRKCE AKAP6 STXBP6 PDE4B SPIDR PTPRB ZNF638 PDE8A RASGRF2 RERG EHBP1 CCDC91 NR3C2 WNK1 CELF2 NLGN1 RAPGEF1 THSD4 NRXN3 NR4A1 SLC22A23 RASSF8 RERE RAPGEF2 DOCK4 PTPN14 EXT1 SERINC5 FLT1 FGF12 RAP1A IRAK3 PICALM MAP7 STAT3 PPP1R12A SFMBT2 MAGI2 AGPAT4 CPED1 BICC1 KIAA1328 TAX1BP1 SYNPO2 MTSS1 JARID2 EGFR SGMS1 COBLL1 NRG3 GLIS3 SNTG1 CUX1 EGR1 GREB1 HIVEP2 SLC1A3 PLD1 NKD1 PTPRD ITPR2 SPOCK1 EMP1 XPR1 PPP2R2A ZFHX3 CREB5 DLC1 ETNK1 CLDN11 TEAD1 SPTLC3 EVA1C DYNC1H1 CCSER1 MAPK8 PAM ANK2 HIPK3 MBNL2 ANKH NCOA1 RPS6KA5 UBR5 PER3 FER GULP1 TRPM3 NCKAP1 PLCB1 LONP2 ITGA1 HMGB1 BBS9 RAPGEF5 KIF13A IFNGR1 USP33 XKR6 IGFBP6 MBOAT2 CMSS1 FBXO32 GPCPD1 MYO10 ITSN1 ENPP2 MAMDC2 DNASE1L3 SETD2 LTBP1 ZMYND8 XXYLT1 GRM5 NTRK2 MLLT3 DMD ARHGAP6 GPM6B RFTN2 ZFAND5 TFCP2 JAM3 RNF19A AASS CCNY LRP1B HERC1 ROCK1 KAZN SMCHD1 ANKRD28 FAT3 ZNF804B CAPZB MATR3 RTN4 KMT2E PTPN11 KCNT2 TRIM2 THSD7A STK3 SPOCK3 KCNQ3 CTNNA3 NCOA7 AFF3 ARHGAP21 PIK3R1 FBXO34 TMEM117 AGBL4 PLEKHA1 CLASP2 INPP4B BCAS3 NR4A3 DLGAP1 LDLRAD4 TSPAN5 ANKRD11 PELI2 PDLIM1 F3 RAP1GDS1 ARHGAP32 GCC2 MAML3 NCALD PHF14 LDB2 KMT2C YBX3 SDK1 DYRK1A ZNF292 RPGR PI4KA TRPS1 TENM3 EPB41L4A ATP1A1 PEAK1 ITGAV UBE4B APBB2 ELL2 MBD5 PDS5B USP15 TCF25 ATXN1 TNRC6A JUNB ELMO1 TANC1 SCAF8 GRIA4 TMEM108 DOCK3 HDAC8 NTM IGF1R UBE2E3 KCTD8 PRKACB KCNK2 SGIP1 RSF1 PLPP1 AK5 FRMD5 SEC14L1 ABI2 FBXL17 LINGO2 GFOD1 LRBA PSME4 USP6NL UBE2E2 TLE1 MYO1E HSP90AA1 ANKRD44 MAN1A2 GRK5 ASPH LRCH1 ITIH5 ARL15 FUT8 PRKCB SASH1 ANKS1B CDC42BPA PREX2 RNF115 ADAMTSL3 RYBP SMC5 TTC17 NALCN GNAQ CFLAR
